Gene lists read by software from the paper's tables and supplementary files (Rummagene). Names were converted to human gene symbols, whatever the organism studied; row order is not kept.

Genes (6): MMP2, MMP9, RECK, TIMP1, TIMP3, TIMP4
Column: pone.0046318.pdf-2-Unnamed_0

Paper: PMC3461024
